Source: Rummagene, which extracts columns of genes from supplementary tables. Genes are given as human symbols even where the study used another organism, and not in the table's order.

Genes (2086): A2M, A4GNT, AACS, AASS, AATF, ABCA12, ABCA3, ABCB7, ABCB8, ABCC10, ABCC4, ABHD18, ABHD4, ABHD5, ABI3BP, ABL1, ABLIM2, ACAD10, ACAN, ACAP3, ACBD3, ACBD4, ACBD5, ACD, ACE2, ACLY, ACO1, ACOT12, ACOT6, ACOT8, ACOX2, ACP6, ACR, ACRV1, ACSBG2, ACSL5, ACSS1, ADAD1, ADAD2, ADAM19, ADAM32, ADAM8, ADAMTS1, ADAMTS12, ADAMTS18, ADAMTS20, ADAMTS5, ADAMTSL2, ADAMTSL4, ADAT1, ADAT2, ADCY10, ADCY5, ADD1, ADGRA2, ADGRB2, ADGRE5, ADGRF1, ADGRF5, ADGRG1, ADGRG3, ADGRG6, ADGRL2, ADHFE1, ADRA1B, ADRA1D, AEBP1, AFAP1L2, AFF1, AFM, AFTPH, AGA, AGBL2, AGBL5, AGFG1, AGMAT, AGPAT3, AGRN, AHI1, AIP, AK9, AKAP1, AKAP12, AKAP13, AKAP6, AKAP7, AKAP9, AKIP1, AKNA, ALAS1, ALAS2, ALDH16A1, ALDH8A1, ALG11, ALKAL1, ALOX5, ALPK2, ALPK3, AMACR, AMER1, AMOT, AMPD3, ANAPC1, ANGPT4, ANK1, ANKEF1, ANKRD10, ANKRD11, ANKRD29, ANKRD35, ANKRD54, ANO2, ANPEP, ANXA10, ANXA3, ANXA7, AOAH, AP1G1, AP4E1, APBA3, APBB1, APBB1IP, APIP, APLF, APOA1, APOA4, APOB, APTX, AQP2, ARAP1, ARAP3, AREG, ARG2, ARHGAP17, ARHGAP20, ARHGAP21, ARHGAP23, ARHGAP30, ARHGAP31, ARHGAP35, ARHGAP36, ARHGAP45, ARHGEF2, ARHGEF28, ARID1B, ARID3C, ARID4B, ARID5A, ARL13B, ARL6IP4, ARMC5, ARMC9, ARMCX2, ARRDC1, ARSB, ARSK, ART4, ASB11, ASB14, ASB16, ASCC2, ASIP, ASPA, ASPH, ASTN1, ASXL1, ASXL3, ATAD2B, ATF4, ATF7IP2, ATG16L2, ATG2A, ATIC, ATM, ATOH7, ATP10B, ATP12A, ATP2A1, ATP2C1, ATP6V0A2, ATP6V1G3, ATP7B, ATPAF1, ATR, ATXN7L2, B3GALT5, B4GALT1, BATF2, BAZ1A, BBS7, BCAR3, BCL2L13, BCL2L14, BCL9L, BCO1, BCO2, BDKRB2, BDP1, BEND4, BFSP1, BHLHE40, BLK, BLM, BLNK, BLTP3A, BLZF1, BMP15, BMP3, BMP5, BMPER, BMS1, BNC1, BNC2, BNIP5, BPI, BPIFA3, BPIFB1, BPIFC, BPTF, BRD7, BRD9, BRICD5, BRS3, BSG, BSN, BST1, BTNL9, BUD13, C10orf71, C11orf52, C12orf57, C14orf39, C19orf38, C19orf44, C1QB, C1orf198, C2CD2L, C4BPA, C5, C5orf22, C5orf34, C6, C6orf163, C6orf58, C9orf152, CA4, CABYR, CACNA1I, CAD, CALB1, CALCOCO1, CALCR, CAMKK1, CAMKV, CAMSAP1, CAMTA2, CAND2, CANT1, CAPG, CAPN1, CAPN10, CAPRIN2, CARD11, CARS1, CASKIN2, CASP2, CASP6, CASP7, CASP8, CASR, CASZ1, CATSPER4, CAVIN4, CBLC, CBLIF, CC2D1A, CC2D2A, CCDC110, CCDC13, CCDC137, CCDC138, CCDC14, CCDC15, CCDC158, CCDC172, CCDC174, CCDC175, CCDC18, CCDC183, CCDC191, CCDC196, CCDC198, CCDC30, CCDC38, CCDC40, CCDC63, CCDC71, CCDC73, CCDC80, CCDC82, CCDC88B, CCDC92, CCHCR1, CCKBR, CCL1, CCL17, CCL22, CCN4, CCN6, CCNDBP1, CCR2, CCR8, CCSAP, CCSER2, CCT8, CD109, CD163, CD164, CD180, CD19, CD200, CD22, CD244, CD3D, CD3E, CD6, CD79B, CD86, CD93, CDC42BPG, CDCA7L, CDH1, CDH17, CDH3, CDH4, CDH5, CDHR2, CDK5RAP2, CDKL3, CDNF, CDON, CEND1, CENPC, CENPH, CENPN, CENPP, CENPU, CEP126, CEP128, CEP131, CEP19, CEP250, CEP290, CEP44, CEP55, CEP57, CEP68, CEP78, CEP85, CER1, CERK, CERS2, CERS5, CFAP157, CFAP20DC, CFAP263, CFAP410, CFAP43, CFAP53, CFAP57, CFAP70, CFAP97, CFI, CGN, CHAF1A, CHGB, CHMP4B, CHRD, CHRNA2, CHRNB3, CHRND, CHRNE, CHRNG, CHST10, CHST8, CHST9, CIITA, CIZ1, CKAP2L, CKMT2, CLCA1, CLEC4E, CLEC4F, CLIP4, CLMN, CLSTN1, CLTA, CLVS1, CMA1, CMBL, CMKLR1, CMKLR2, CNGB1, CNMD, CNOT12, CNTLN, CNTNAP4, COBL, COBLL1, COG1, COG5, COL10A1, COL12A1, COL16A1, COL17A1, COL18A1, COL1A2, COL20A1, COL22A1, COL24A1, COL27A1, COL3A1, COL4A1, COL4A2, COL4A4, COL4A6, COL6A6, COL7A1, COMMD10, COMP, COQ8A, COXFA4L3, CP, CPA1, CPED1, CPN2, CPPED1, CPS1, CPSF1, CPT1B, CPT2, CRACDL, CREB3L3, CREB3L4, CREG1, CRELD1, CRISP1, CRLF3, CRTAM, CRYBG1, CSF1, CSF1R, CSF3R, CSMD2, CSN3, CSPG5, CSRP1, CTC1, CTCFL, CTH, CTNND2, CTRC, CTSW, CTSZ, CUEDC1, CUTA, CUX2, CWF19L2, CX3CL1, CX3CR1, CXCL16, CXCL9, CYB5R4, CYP11A1, CYP1B1, CYP27A1, CYP27B1, CYP2R1, CYP4F22, CYP4V2, CYP7A1, DARS2, DAW1, DBX2, DCAF10, DCAF6, DCBLD1, DCHS1, DCHS2, DCLK3, DCLRE1B, DCP1A, DCSTAMP, DCT, DCTN2, DDAH1, DDI1, DDX21, DDX49, DDX60, DECR2, DEF6, DEF8, DELE1, DENND2A, DENND3, DENND4C, DEPDC7, DERA, DGKQ, DHX29, DHX34, DHX37, DHX57, DIABLO, DISP1, DKKL1, DLG4, DLGAP5, DLK1, DLX4, DMGDH, DMKN, DMP1, DNA2, DNAAF11, DNAAF5, DNAAF9, DNAI3, DNAJB13, DNAJC1, DNAJC12, DNAJC16, DNAJC30, DNAJC5G, DNPEP, DNTTIP2, DOCK2, DOCK8, DOK2, DOK7, DOP1B, DPAGT1, DPH1, DPP4, DRC3, DRC7, DRP2, DSC2, DSC3, DSCC1, DSG2, DSG3, DUS2, DYNLT5, DZIP1, E2F2, ECD, ECE1, ECI1, ECM1, ECM2, ECRG4, ECSIT, EDRF1, EEA1, EEF2K, EEPD1, EFCAB5, EFCAB6, EFHC1, EFNB1, EFS, EGFR, EHBP1, EIF2AK2, EIF2AK3, EIF2AK4, EIF2S2, EIF4G1, EIF5B, ELANE, ELMOD3, ELN, ELOVL4, EME1, EMILIN1, ENDOU, ENG, ENOX1, ENPP1, ENPP3, ENPP7, ENTHD1, ENTPD2, ENTREP1, EPB41L4B, EPB42, EPDR1, EPG5, EPHA1, EPHA5, EPHA8, EPHB4, EPHX1, EPHX2, EPHX3, EPS8L3, ERAP1, ERBB3, ERCC6, ERICH3, ERMP1, ERN2, ERO1A, ESCO1, ESF1, ESPL1, ESYT3, ETFRF1, ETNPPL, ETS2, EVC2, EVPL, EXO1, EXO5, EXTL1, F10, F2R, F2RL1, F2RL2, F2RL3, F5, F8, F9, FAAH, FAAP100, FABP2, FABP6, FAM107B, FAM131C, FAM161A, FAM167B, FAM184B, FAM216A, FAM3B, FANCF, FASTK, FASTKD2, FAT2, FAT4, FBF1, FBXO25, FBXO34, FBXO6, FCRL1, FCSK, FDFT1, FEN1, FERRY3, FGA, FGD3, FGD5, FGD6, FGG, FILIP1, FIRRM, FKBP15, FLYWCH2, FMN1, FMN2, FMNL1, FMO2, FMO3, FNBP4, FNDC1, FNDC3A, FNDC7, FNDC8, FNDC9, FNTA, FOCAD, FOSL1, FOXL1, FOXN4, FOXO1, FOXR1, FOXRED1, FOXRED2, FRAS1, FREM1, FREM2, FRMD8, FRMPD1, FRMPD4, FRS3, FSD2, FSIP1, FSTL4, FTSJ3, FZD7, FZR1, G2E3, G6PC2, GAA, GAB3, GABPB2, GALC, GALNT15, GALNT5, GALNT6, GANC, GAPDHS, GAREM2, GARIN3, GARNL3, GAS2L2, GAS6, GCC1, GCC2, GCH1, GCNT3, GDF10, GDF2, GEMIN5, GEN1, GFM1, GGA1, GGNBP2, GHITM, GIMAP8, GIPR, GJA4, GK5, GKN2, GLI1, GLI2, GLI3, GLMN, GLP2R, GMEB2, GNAL, GNL1, GNPTG, GOLGA1, GOLGA3, GOLGA4, GOLGA5, GOLGB1, GOLIM4, GP6, GPANK1, GPAT2, GPATCH1, GPATCH8, GPC1, GPC5, GPI, GPKOW, GPLD1, GPNMB, GPR137B, GPR142, GPR149, GPR15, GPR151, GPR152, GPR153, GPR155, GPR160, GPR176, GPR183, GPR31, GPR37, GPR39, GPR63, GPRC5A, GPRIN3, GRHPR, GRID2IP, GRIK4, GRIN2C, GRIN3A, GRIP2, GRN, GRTP1, GSTCD, GSX2, GUCY2C, GUCY2D, HABP2, HACD1, HACL2, HADH, HADHA, HAO2, HASPIN, HCK, HCN1, HDAC4, HDAC6, HDC, HDIP1, HEATR3, HEATR5B, HECW1, HEG1, HELB, HEMK1, HEPHL1, HESX1, HEXIM2, HFE, HFM1, HGFAC, HIPK2, HIVEP2, HK3, HKDC1, HMGCL, HNRNPAB, HORMAD1, HOXD12, HPS1, HPS4, HR, HSD11B2, HSD17B13, HSD17B2, HSH2D, HSPG2, HTR1F, HTR2B, HTR2C, HTR3B, HTR5A, HTR6, HTT, HYAL4, IBA57, IBTK, ICAM5, ICE2, IDO1, IFNLR1, IFT27, IFTAP, IGF1R, IGF2R, IGFBP3, IGHMBP2, IGSF1, IGSF10, IGSF21, IGSF23, IGSF3, IGSF6, IGSF8, IGSF9, IKZF1, IKZF3, IL10RA, IL12B, IL17F, IL17RA, IL17RC, IL18, IL18BP, IL1R1, IL20RB, IL22RA1, IL22RA2, IL2RA, IL33R, IL36RN, IL4, IL5, ILDR1, IMMP2L, IMP4, IMPG1, INCENP, INHA, INHBE, INPP4A, INPP4B, INPP5D, INPP5E, INSYN2B, INTS1, INTS8, IP6K3, IQCC, IQCE, IQCN, IQGAP1, IQGAP3, IQSEC3, IRAK3, IRF1, IRF2BP1, IRF3, IRF9, IRX4, ISCA2, ITGB3BP, ITIH1, ITIH4, ITPKB, ITSN2, IWS1, IZUMO3, JAK2, JAML, JCAD, JHY, JMJD4, JMY, KANK1, KANK3, KANSL1L, KANSL3, KAT6A, KATNIP, KAZN, KBTBD12, KCNAB2, KCNG4, KCNH3, KCNK1, KCNK7, KCNN4, KCNV2, KDM7A, KEL, KERA, KIAA0408, KIAA0586, KIAA0753, KIAA1210, KIAA1549, KIAA1614, KIAA1671, KIAA1755, KIF11, KIF13B, KIF16B, KIF18B, KIF19, KIF22, KIF24, KIF2C, KIF3A, KIFBP, KIRREL1, KIZ, KL, KLC3, KLF15, KLHDC4, KLHDC7A, KLHL22, KLHL30, KLHL40, KLHL41, KLK10, KMT2E, KNDC1, KNL1, KRI1, KRT15, KRT19, KRT4, KRT78, KRT80, L1CAM, L3MBTL4, LAD1, LAG3, LALBA, LAMA1, LAMA2, LAMA3, LAMB1, LAMB3, LAMC2, LAMP1, LAMP2, LARS1, LAT2, LATS1, LBR, LCT, LCTL, LDHD, LDLR, LENG1, LGALS3BP, LHFPL7, LIG4, LIMA1, LIMD2, LIPG, LIPH, LIPK, LIPT1, LMF2, LMNTD1, LMO7, LMOD3, LNPEP, LPCAT1, LPIN3, LPO, LRBA, LRIF1, LRP10, LRR1, LRRC18, LRRC19, LRRC24, LRRC25, LRRC3, LRRC34, LRRC40, LRRC47, LRRC56, LRRC63, LRRC66, LRRC8E, LRRC9, LRRCC1, LRRFIP1, LRRFIP2, LRRN4, LRRTM4, LSG1, LTBP1, LTBP2, LTBP3, LTF, LUZP1, LYVE1, M1AP, MAB21L3, MAGEB18, MAGI3, MAL, MAMDC2, MAMDC4, MAML1, MAMSTR, MAN1C1, MANBA, MAOA, MAOB, MAP1A, MAP3K10, MAP6, MAPK8IP2, MAPKAPK3, MAPT, MARCHF10, MARCHF4, MARCO, MARK1, MAST4, MASTL, MATCAP1, MATK, MATN3, MBD3, MBNL3, MBOAT2, MBOAT4, MCMDC2, MCTP2, MDC1, MDGA1, ME3, MEAK7, MECR, MED13, MEFV, MEGF11, MEGF6, MEI1, MELK, MELTF, MEP1B, METRNL, METTL15, MFAP4, MFSD2A, MFSD6, MFSD8, MGST1, MIDN, MIEF2, MIIP, MINDY1, MIOX, MKI67, MLH3, MMP13, MMP28, MMP8, MOGAT2, MOGS, MON1B, MON2, MORC3, MOXD1, MPG, MPL, MPO, MPP4, MPPE1, MRGPRF, MRM2, MRM3, MRNIP, MRO, MRPL18, MRPL21, MRPL50, MRPS18B, MRPS2, MRPS28, MRPS30, MRPS31, MRPS6, MRPS9, MRTFA, MS4A1, MSH4, MSH6, MSR1, MTARC2, MTCL1, MTERF3, MTFMT, MTFR2, MTHFR, MTIF2, MTMR4, MTNAP1, MTO1, MTRF1, MTSS1, MTTP, MUC13, MUC20, MUCL3, MUL1, MVD, MVK, MYBBP1A, MYBPC1, MYBPC2, MYCBPAP, MYH9, MYL10, MYL3, MYLK2, MYMK, MYO10, MYO15B, MYO16, MYO18A, MYO18B, MYO1H, MYOF, MYOM2, MYOM3, MYT1, MZF1, NAALADL1, NBEAL2, NCAPD2, NCAPG, NCEH1, NCKIPSD, NCOA2, NCOA7, NCOR1, NCR1, NDC1, NDE1, NDUFAF5, NEDD9, NEIL1, NEIL2, NEK1, NEURL2, NEXMIF, NFAM1, NGLY1, NHEJ1, NHERF4, NHLRC3, NHSL1, NIBAN1, NID1, NID2, NIFK, NIN, NINL, NIPA1, NIPAL2, NISCH, NIT1, NKG7, NKPD1, NLRC3, NLRC5, NLRP5, NMI, NMUR1, NNMT, NOC3L, NOD1, NOD2, NOM1, NOSTRIN, NOTCH2, NOTCH4, NOXA1, NOXRED1, NPAS1, NPC1, NPFFR2, NPHP4, NPL, NPR1, NPTX2, NR1D2, NRAP, NRDE2, NRIP1, NRK, NSD2, NSMAF, NT5E, NTHL1, NTN5, NTPCR, NUB1, NUDT14, NUDT5, NUGGC, NUMA1, NUP42, NUP85, NUTM1, OBSL1, OCLN, ODR4, OGDHL, OLFML2A, OPTN, ORC3, ORC5, OSBPL11, OSGIN1, OTOP1, OTUD4, OTUD7B, OTULIN, OVCH2, OVGP1, OXTR, P2RY10, P3H3, PACC1, PADI1, PAFAH2, PAMR1, PAPLN, PAQR5, PARD3B, PARP12, PARP14, PARP2, PARP9, PARPBP, PARVG, PASK, PATJ, PBXIP1, PCARE, PCED1A, PCK1, PCM1, PCNX3, PCOLCE, PCSK7, PCYOX1, PDCD11, PDE3B, PDE8B, PDILT, PDK4, PDLIM4, PDLIM5, PDYN, PEAR1, PECAM1, PEG3, PELP1, PERM1, PEX1, PFAS, PFKL, PGC, PGLYRP2, PHACTR2, PHB2, PHETA2, PHF20L1, PHF3, PHLDB1, PHLDB3, PI16, PICALM, PIGB, PIGG, PIGL, PIGR, PIK3C2B, PIK3C2G, PIK3IP1, PIK3R5, PIK3R6, PIMREG, PIR, PITPNM2, PKD1, PKD2, PKD2L2, PKHD1, PKHD1L1, PKP3, PLA2G10, PLA2G1B, PLA2G3, PLA2G4A, PLA2G4D, PLA2G4F, PLA2G5, PLAC8, PLAU, PLB1, PLCB2, PLCB4, PLCD4, PLEKHA7, PLEKHG2, PLEKHH1, PLEKHH2, PLIN2, PLIN3, PLIN4, PLK4, PLPP1, PLTP, PLVAP, PLXNB2, PLXND1, PM20D1, PMEPA1, PMFBP1, PML, PMP2, PMPCA, PNN, PNPLA1, PNPLA2, PNPLA3, PODNL1, PODXL2, POGLUT2, POGZ, POLD1, POLE, POLH, POLI, POLK, POLN, POLR1A, POLR1G, POLRMT, POMK, POMT1, POP1, POR, PPARGC1B, PPDPF, PPIC, PPIF, PPL, PPP1R13B, PPP1R14D, PPP1R15A, PPP1R15B, PPP1R1B, PPP1R26, PPP1R37, PPP1R3A, PPP4R4, PPRC1, PPT1, PRAM1, PRDM13, PRDM16, PRF1, PRICKLE3, PRKAG3, PRKCQ, PRKCSH, PRKG2, PRMT7, PRMT9, PROCA1, PROCR, PROM1, PROS1, PROSER1, PRR14, PRR14L, PRR19, PRRG2, PRRT3, PRSS16, PRSS53, PRSS55, PRUNE2, PSD3, PSMG2, PTCD3, PTGDR, PTGIS, PTGR1, PTGR3, PTGS1, PTGS2, PTK2, PTPDC1, PTPN13, PTPN22, PTPN23, PTPRC, PTPRJ, PTPRN2, PTPRZ1, PTX3, PUS1, PUS7L, PXMP2, PXYLP1, PYGL, PYGM, QPCT, QRFP, QRICH2, QRSL1, QSOX1, QTRT2, R3HDM2, RAB11FIP3, RAB19, RAB37, RAB3IL1, RABEP2, RABEPK, RABGGTA, RAC1, RAD51AP1, RAD51B, RADX, RAG1, RAG2, RALGAPA2, RANBP2, RASGRP2, RASGRP4, RASSF10, RASSF4, RB1CC1, RBBP8NL, RBFOX3, RBM19, RBM44, RBP2, RBPMS, RCAN1, RCN3, RDH5, RECQL5, REL, RELCH, RERGL, RESF1, RET, RETSAT, REV1, REV3L, RFWD3, RFX1, RFX7, RGS11, RGS12, RGS16, RGS9, RHBDD1, RHNO1, RHOBTB1, RHPN2, RIC3, RIF1, RILP, RIMS4, RIN1, RIN3, RIPK1, RIPOR1, RITA1, RLF, RMND1, RMP64, RNASE6, RNASEL, RNF168, RNF212, RNF217, RNF40, RNF43, RNF6, RNFT1, RNPEPL1, ROBO4, ROS1, RP1L1, RPAP3, RPL18A, RPUSD2, RRP12, RRP1B, RRP7A, RRP8, RSF1, RSPH4A, RSPH6A, RTL9, RTN4, RTTN, RUBCNL, RUFY1, RWDD2B, RXFP1, RYR1, S100PBP, S1PR1, S1PR4, SAAL1, SACK1B, SACK1C, SACK1D, SACK1F, SACK1G, SAG, SAMD11, SAMD7, SAMHD1, SAMSN1, SAP30BP, SARDH, SART1, SAXO5, SBSN, SCAMP3, SCAP, SCARA3, SCARF1, SCFD2, SCN11A, SCN4A, SCN4B, SCN5A, SCNN1A, SCNN1B, SCUBE1, SDC2, SDHA, SDK1, SDR39U1, SDSL, SEC16A, SEC31A, SEL1L3, SELENOO, SELL, SEMA3A, SEMA4A, SEMA4C, SEMA4F, SEMA6A, SEMA7A, SENP6, SEPSECS, SEPTIN11, SERINC2, SERPINA5, SERPINA6, SERPINB10, SERPINE1, SERPINI2, SETD2, SETD6, SETDB2, SETX, SEZ6L, SFI1, SFSWAP, SFTPB, SFTPD, SGIP1, SGMS1, SGMS2, SGPP1, SGSH, SH2D3C, SH2D4A, SH3GLB2, SH3KBP1, SH3RF2, SH3TC1, SHANK2, SHARPIN, SHBG, SHC4, SHD, SHOC1, SHPRH, SHROOM1, SHROOM2, SHROOM3, SI, SIGLEC1, SIGLEC15, SIPA1L2, SIRT1, SIX6, SKA2, SLAIN2, SLAMF7, SLC10A6, SLC11A1, SLC11A2, SLC12A2, SLC12A3, SLC13A2, SLC13A5, SLC14A1, SLC15A1, SLC15A2, SLC15A4, SLC16A10, SLC16A13, SLC16A9, SLC17A5, SLC18A1, SLC1A1, SLC1A5, SLC1A7, SLC22A16, SLC23A3, SLC24A1, SLC25A20, SLC25A47, SLC26A9, SLC27A1, SLC27A2, SLC27A6, SLC29A2, SLC2A10, SLC2A12, SLC2A6, SLC33A1, SLC35B4, SLC35C1, SLC35F6, SLC36A1, SLC38A1, SLC38A11, SLC38A12, SLC39A4, SLC3A1, SLC3A2, SLC44A2, SLC44A4, SLC46A1, SLC4A1, SLC4A3, SLC51B, SLC5A1, SLC5A10, SLC5A2, SLC5A6, SLC5A7, SLC5A9, SLC6A19, SLC6A3, SLC6A6, SLC75A1, SLC7A2, SLC7A9, SLC8A3, SLC9A3, SLC9C1, SLK, SLX4, SMC6, SMOC2, SMPD3, SMYD4, SNAI3, SNAP23, SNAPC4, SNCAIP, SNRNP48, SNX19, SNX20, SOAT2, SOFU1, SORL1, SOX30, SPACA3, SPAG16, SPARCL1, SPART, SPATA19, SPATA25, SPATA31G1, SPATA4, SPATA6L, SPATC1, SPATS2L, SPHKAP, SPINT1, SPIRE1, SPMIP10, SPMIP6, SPOCD1, SPTA1, SPTB, SPTY2D1, SRRD, SRSF4, SSH3, ST18, ST3GAL1, ST6GALNAC6, STAB2, STAC, STAG3, STAP2, STAR, STARD13, STARD6, STEAP4, STN1, STRA6, STRADA, STUM, STX4, STYXL1, SUCO, SUGP1, SUGP2, SULF2, SUN1, SV2C, SVEP1, SWSAP1, SYBU, SYCN, SYCP1, SYCP2L, SYDE2, SYNGR2, SYNJ2, SYNJ2BP, SYNM, SYNRG, SYTL1, SZT2, TAC1, TACC2, TAF4, TAMALIN, TANC1, TANGO6, TANK, TAP1, TAPBP, TAPBPL, TAT, TBC1D15, TBC1D2, TBC1D30, TBC1D32, TBC1D5, TBC1D9B, TBL2, TBPL2, TBX6, TBXAS1, TCF3, TCHP, TCTA, TCTN3, TDO2, TDP2, TDRD6, TEFM, TEKT5, TENM3, TENM4, TEP1, TEPSIN, TESK1, TET2, TET3, TEX11, TEX14, TEX2, TEX9, TFF2, TFRC, TG, TGFBR2, TGFBR3, TGFBRAP1, TGM3, THBD, THEM4, THEM5, THSD1, THSD4, THSD7A, TIAM2, TICRR, TIE1, TIGAR, TIGIT, TINF2, TJP2, TK2, TLR1, TLR6, TM4SF20, TM4SF4, TMA16, TMC5, TMEM131L, TMEM132A, TMEM171, TMEM177, TMEM201, TMEM207, TMEM220, TMEM25, TMEM255B, TMEM266, TMEM41B, TMEM45B, TMEM71, TMEM79, TMEM82, TMEM8B, TMEM94, TMPRSS11A, TMPRSS11D, TMPRSS2, TMPRSS4, TMPRSS7, TMTC1, TNC, TNFAIP3, TNFRSF11A, TNFRSF11B, TNFRSF1A, TNR, TNRC18, TNS4, TOGARAM1, TOM1L2, TONSL, TOP3A, TOP6BL, TOPAZ1, TOPBP1, TOR1AIP2, TP53, TP53BP1, TPCN1, TPP1, TPX2, TRAF3IP3, TRAFD1, TRANK1, TREML2, TRIM21, TRIM25, TRIM42, TRIM47, TRIM69, TRIP12, TRMT1L, TRMT44, TRPM4, TRPV1, TRPV6, TSC1, TSC2, TSEN2, TSGA10IP, TSHR, TSHZ1, TSLIG3C, TSPAN10, TSPAN32, TSPOAP1, TSR3, TTC22, TTC23, TTC29, TTC3, TTC39A, TTC5, TTC7A, TTC8, TTF1, TTF2, TTLL12, TUBD1, TUBGCP2, TUBGCP3, TUBGCP6, TULP3, TXLNB, TXN2, TXNDC2, UACA, UBAC2, UBE3D, UBXN10, UBXN11, UBXN2A, UBXN6, UCN3, UFSP2, UIMC1, UMODL1, UNC13D, UNC93B1, UPK1A, UPK3B, UQCRC1, UQCRQ, UROC1, USB1, USP11, USP28, USP4, USP42, USP43, USP6NL, UTP15, UTP20, VCAM1, VDR, VEPH1, VIL1, VILL, VIM, VIPR1, VPS13C, VRK3, VSIG10, VSIG10L, VSIG4, VSIR, VTCN1, VTN, VWA7, VWF, WARS1, WASF2, WBP2NL, WDCP, WDFY4, WDR19, WDR25, WDR35, WDR46, WDR81, WDR90, WDR93, WHAMM, WNK1, WNK2, WNK4, WRAP53, WRAP73, WRN, WWC1, XDH, XKR7, XPA, XPC, XRCC3, XRCC4, XRN1, XYLB, YARS2, YBEY, YJU2B, ZAP70, ZAR1L, ZBTB4, ZBTB40, ZBTB47, ZBTB48, ZBTB49, ZC2HC1A, ZC2HC1C, ZC3H12C, ZC3H3, ZC3HAV1, ZCCHC8, ZCWPW1, ZDHHC23, ZFAND1, ZFAT, ZFYVE16, ZFYVE21, ZFYVE26, ZFYVE9, ZG16, ZNF182, ZNF23, ZNF235, ZNF275, ZNF282, ZNF292, ZNF3, ZNF317, ZNF366, ZNF407, ZNF408, ZNF436, ZNF438, ZNF446, ZNF454, ZNF462, ZNF467, ZNF526, ZNF541, ZNF574, ZNF593, ZNF598, ZNF646, ZNF667, ZNF692, ZNF7, ZNF777, ZNF791, ZNF804A, ZNF804B, ZNFX1, ZNHIT6, ZRANB3, ZSCAN25, ZSWIM9
Column: mmc14.xlsx-Table_S13-Unnamed_9

Paper: PMC8980745 (part 31 of 35)
